Gene lists read by software from the paper's tables and supplementary files (Rummagene). Names were converted to human gene symbols, whatever the organism studied; row order is not kept.

Genes (10): APC, ATM, BRAF, CTNNB1, FBXW7, KRAS, MTOR, PIK3CA, SMAD4, TP53
Column: mmc2.xlsx-Fig_1b-Hugo_Symbol
Caption: Supplemental Table S2

Genes (19): ACSS2, ALDH1A3, CLIC5, COX7A2L, CTSA, EFNB1, ENPP4, GCC2, GLB1, HARS2, IL18, LGALS1, LYPLA2, MVK, MVP, MYADM, PGM5, RMDN2, SLC67A1
Column: mmc7.xlsx-Fig_7b_left_cell-Gene; mmc7.xlsx-Fig_7b_right-Gene
Caption: Supplemental Table S7

Genes (20): ACSS2, ALDH1A3, CLIC5, COX7A2L, CTSA, EFNB1, ENPP4, GCC2, GLB1, HARS2, IL18, LGALS1, LYPLA2, MVK, MVP, MYADM, PGM5, RAI14, RMDN2, SLC67A1
Column: mmc7.xlsx-Fig_7b_left_tissue-Gene
Caption: Supplemental Table S7

Genes (8): ATOX1, CLIC5, IL18, MPST, RMDN2, SERPINH1, SLC67A1, VSNL1
Column: mmc7.xlsx-Fig_7c-Gene
Caption: Supplemental Table S7

Genes (698): A2M, AARS1, ABAT, ABCC4, ABHD11, ACAD8, ACAD9, ACADM, ACADS, ACADSB, ACADVL, ACOT11, ACOT13, ACP2, ACSL1, ACSM3, ACTR1B, ACYP1, ADA, ADA2, ADH1C, ADO, AEBP1, AFAP1, AFM, AGPAT2, AGPAT5, AGR3, AGRN, AGT, AGTRAP, AHCYL2, AIP, AK3, AKR1A1, AKR1B10, AKT1, ALDH16A1, ALDH3A2, ALDH5A1, AMBP, AMPD3, AMT, ANAPC1, ANGPTL2, ANKS1A, ANO10, ANP32A, ANXA11, AOC1, APLP2, APOA1, APOA2, APOL1, APOM, APP, APPL2, AQP1, ARFIP1, ARHGAP15, ARHGAP25, ARHGAP26, ARHGAP45, ARHGDIA, ARHGDIB, ARHGEF1, ARHGEF12, ARHGEF16, ARHGEF7, ARMC1, ARPC2, ARSA, ARSL, ASAH1, ASAP1, ASPH, ASRGL1, ATG2B, ATM, ATOX1, ATP1A1, ATP1B1, ATP1B3, ATP2A2, ATP5MG, ATP5MJ, ATP8B1, ATPAF1, ATRN, AUH, AVL9, AZGP1, B2M, B3GNT6, B3GNT7, BAG3, BAIAP2, BCL2L14, BDH2, BGN, BICD2, BIN1, BIN2, BLOC1S5, BNIP1, BUB3, C1R, C2, C6, C8B, C8orf82, CA2, CALCOCO2, CALR, CALU, CAMK1D, CANT1, CAPN1, CAPN5, CARMIL1, CASK, CASP1, CASP10, CASP7, CAST, CC2D1B, CCDC12, CCDC88A, CD163L1, CD177, CD40, CD48, CD5L, CDH17, CDHR5, CDK5RAP3, CDS1, CEACAM7, CERS2, CFB, CFI, CFP, CHDH, CHMP1B, CISD1, CLASP2, CLCA1, CLCA4, CLIC5, CLP1, CMAS, CMC1, CNDP2, CNN2, CNOT3, CNOT9, COASY, COL12A1, COL1A1, COL1A2, COL3A1, COL5A1, COMMD4, COMTD1, CORO1A, COX5A, COX7C, CPN1, CPN2, CPT1A, CPT2, CROT, CRYBG1, CSK, CSRP2, CTBS, CTH, CTNNA1, CTPS1, CTSC, CTSD, CTSS, CUL3, CYBRD1, CYCS, CYFIP1, CYFIP2, DAAM1, DAGLB, DAPK3, DBN1, DCAF11, DCK, DCTN2, DCUN1D1, DDHD2, DDX42, DECR1, DERA, DFFA, DHRS11, DHRS4, DHX32, DIS3L2, DMXL1, DNAJB12, DNAJB2, DNPEP, DOCK10, DOCK2, DOCK5, DOCK8, DPH5, DPP4, EARS2, ECH1, EFEMP2, EHHADH, EIF3M, ELAPOR1, ELP6, EMD, EML4, ENDOG, EPB41L2, EPCAM, EPHX2, EPS8L3, ERLIN1, ERLIN2, ERN2, ETFB, EWSR1, EXOC4, EXOC5, F12, F2, FAABTP, FABP2, FABP5, FAM114A2, FAM3D, FAP, FARP2, FBLN1, FCGBP, FCGRT, FDX1, FETUB, FIBP, FKBP10, FKBP2, FKBP7, FMO5, FN1, FRMPD1, FUCA2, GABPA, GAL3ST2, GALC, GALM, GALNT12, GALNT7, GANAB, GBA2, GC, GCLC, GDI2, GDPD3, GGA1, GGPS1, GIMAP1, GIMAP5, GIMAP7, GIPC2, GLA, GLRX, GLTP, GMDS, GMPPA, GMPR, GNPNAT1, GPA33, GPD1L, GPD2, GPN1, GPNMB, GPR108, GSR, GUSB, H1-5, H2AX, HAAO, HDHD5, HEBP1, HEXA, HEXB, HGD, HIBCH, HIP1, HLA-DMB, HLA-DPB1, HLA-DRB1, HLA-DRB4, HMGCS2, HMOX1, HNMT, HPGD, HPX, HSD11B2, HSD17B11, HSD17B4, HSD17B8, HSP90B1, HSPA13, HSPB6, HTATIP2, HTRA1, ICA1, IDH1, IDUA, IFI16, IGFBP7, IL18, IMPA2, INPP5D, INPP5K, INSR, IPO8, IQGAP2, ISLR, ITCH, ITGA11, ITGA4, ITGAL, ITIH1, ITIH3, ITIH4, IVD, KALRN, KBTBD11, KDSR, KIF21A, KLC1, KLK1, KLKB1, KNG1, KPNA4, KYAT3, KYNU, LASP1, LCP1, LDHD, LETMD1, LGALS4, LGALS9, LIMK2, LIPA, LMAN1, LPCAT3, LPCAT4, LRG1, LRRC57, LRRC8A, LSAMP, LTBP1, LYN, MAGT1, MAN1A1, MAN2A1, MAN2B1, MAN2B2, MAP3K5, MAP4, MAP7D1, MAPK1, MARCKS, MBOAT1, ME2, METTL13, METTL26, MFN1, MGMT, MICAL1, MOGAT2, MOGS, MOV10, MPDU1, MPRIP, MPST, MRPL17, MRPL18, MRPL22, MRPL27, MRPL3, MRPL47, MRPS17, MRPS18A, MRPS22, MRPS34, MRPS5, MT-ATP8, MTARC2, MTERF4, MXRA5, MYL6, MYL9, MYO1A, MYO1D, MYO5B, NAAA, NAGK, NAPB, NAT1, NCKAP1, NCKAP1L, NDUFA11, NDUFA12, NDUFA7, NDUFB1, NDUFB3, NDUFB4, NDUFB6, NDUFS2, NDUFS4, NDUFS7, NDUFV1, NEDD4L, NEU1, NGLY1, NIF3L1, NIPSNAP1, NME3, NMRAL1, NOS1, NPC2, NSFL1C, NT5DC1, NUDT12, NUMB, NUP58, NXN, ORM2, OTC, OTULINL, P2RX4, P4HB, PABPC4, PACSIN2, PADI2, PAFAH2, PAK2, PALM2AKAP2, PAPOLA, PAPSS2, PARK7, PBLD, PCCA, PCK1, PCTP, PDLIM4, PDLIM5, PEA15, PECAM1, PFKL, PGLYRP2, PHF14, PHKB, PIGR, PIN1, PIP4K2B, PLCB1, PLCG2, PLD3, PLGRKT, PLIN3, PLPBP, PLS1, PLS3, PLVAP, PNKP, POLD1, POLR2A, POLR2B, POLR2E, POLRMT, PPM1B, PPP2R5E, PPP6C, PRAF2, PRCP, PREB, PRKCD, PRPF38A, PRPF39, PRPF8, PRPSAP2, PSMA1, PSMA3, PSMA4, PSMA5, PSMA7, PSMB10, PSMB2, PSMB3, PSMB4, PSMB8, PSMB9, PSMD5, PSTPIP2, PTCD3, PTGR2, PTK2B, PTMS, PTP4A2, PTPN2, PTPN6, PTPRC, PTPRF, PURB, QPCTL, RAB10, RAB15, RAB1B, RAB27A, RAB27B, RAB2A, RAB2B, RAB43, RAB8A, RABL6, RAD23A, RAI14, RARRES2, RASAL3, RBBP5, RBCK1, RBM47, RBPMS, RDH14, REEP3, REEP5, RETSAT, RHOG, RIC8A, RMDN2, RNASE4, RNASEH2B, RP2, RPL17, RPL21, RPL28, RPL35A, RPLP2, RPN1, RPS15A, RPS16, RPS4X, RPS6KA1, RPS6KA5, RRM2B, RTCB, RTN4IP1, SACM1L, SAMM50, SAR1B, SARNP, SATB2, SBF2, SCAMP4, SCARB2, SCO2, SCP2, SDHA, SDHB, SEC11A, SEC24A, SEC24C, SEMA4B, SEPHS2, SEPTIN10, SEPTIN9, SERPINF1, SERPINF2, SERPINH1, SETD7, SH3BGRL3, SH3GL1, SHC1, SHFL, SHMT1, SHPK, SIGLEC1, SIRAL1, SIRT5, SKIC2, SKIC3, SLC25A1, SLC25A20, SLC25A3, SLC25A46, SLC27A2, SLC2A1, SLC43A2, SLC44A4, SLC67A1, SLFN5, SMAD2, SMAD4, SMAP1, SMCHD1, SMPDL3A, SNCG, SNX4, SOD1, SORBS3, SPARC, SPG21, SPPL2A, SPR, SQOR, ST14, STAG1, STARD5, STK17B, STMN1, STT3B, STX6, STX7, SUCLG1, SUCLG2, SUOX, SUPT5H, SYNE2, TBC1D23, TBC1D24, TBCB, TDP2, TECR, TF, THBS2, TIMM10, TIMP3, TKT, TMED2, TMED5, TMED7, TMEM205, TMEM87B, TMPRSS2, TOLLIP, TOP2B, TP53I11, TPCN1, TPI1, TPMT, TPP1, TRA2A, TRIM4, TRPM4, TST, TTC38, TXNRD2, UBA5, UBE2F, UBE2J1, UBE2M, UBE4A, UBE4B, UBQLN1, UBR2, UEVLD, UGDH, UGT2A3, UNC93B1, UQCRC2, USH1C, USP39, UTRN, UVRAG, VCAN, VILL, VPS13C, VPS26A, VPS26B, VPS29, VPS41, VSIG2, VSNL1, VWA5A, WASHC4, WASHC5, WFS1, WIPI1, WNK1, XYLB, ZC3H7B, ZG16
Column: mmc5.xlsx-Fig_4a-Gene; mmc8.xlsx-Fig_S4a_b-Gene
Caption: Supplemental Table S5

Genes (17): ACTN1, AOC3, COL1A1, CSRP1, FLNA, FN1, ITGA5, ITGB1, LAMC1, LGALS1, MYLK, NID1, NRP2, TF, TPM3, VCAN, ZYX
Column: mmc8.xlsx-Fig_S5e-Gene
Caption: Supplemental Table S8

Paper: PMC10148045
